Paper: PMC12254229
Gene lists read by software from the paper's tables and supplementary files (Rummagene). Names were converted to human gene symbols, whatever the organism studied; row order is not kept.

Column: 41598_2025_Article_10416.nxml-Table_3-Drug
Genes (8): MAOB, AGTR1, PPARG, PPARA, CA2, AGTR2, ABCB11, GLRA1
